Paper: PMC12627312 (part 2 of 2)
Gene lists read by software from the paper's tables and supplementary files (Rummagene). Names were converted to human gene symbols, whatever the organism studied; row order is not kept.

Column: 12672_2025_3927_MOESM2_ESM.xlsx-Supplementary_Table_S3-104_MTR-DEGs
Genes (104): NGB, STARD13, CLIC4, ALB, BDNF, PRSS35, SLC8A3, MAP1B, MAFF, GPAT2, HIF3A, ABCD2, RNF122, SLIT3, COX7B2, PLN, MAPT, ABCA9, CASP14, SLC25A25, IFI6, TPPP, NR4A1, PID1, ACSM5, SLC2A4, CDK1, PGR, DLGAP5, ACACB, ANXA6, PM20D1, CRYAB, MTFR2, COL7A1, RNF186, MYOC, DMPK, SOX10, COX7A1, PDE2A, PRKN, MMP9, UCP1, HPDL, AGTR1, LRRK2, TREM2, SLC25A23, SLC8A1, CYP27B1, RSAD2, MYL10, POLQ, NT5DC3, FABP1, ANK2, C10orf67, MYOM2, TH, CYP11A1, MGARP, HJURP, DMGDH, PDK4, DCN, GLDC, CYP1A1, MAOB, TAT, REEP1, TLE6, COXFA4L3, OTC, IFI27, CAVIN1, MICU3, HKDC1, RECQL4, JUN, CCK, HSD3B1, PYCR1, ACOD1, ALDH1B1, CKMT2, AKR1B15, RGS2, CDC25C, GPER1, TERT, IL6, MSRB3, KANK2, MMP1, KLK6, CAMK2A, PABPC5, NACC2, HAP1, RUMY1, NEFL, PRKAA2, NAGS

Column: 12672_2025_3927_MOESM2_ESM.xlsx-Supplementary_Table_S12-DGEs_in_High-_and_Low-risk_groups_n_224
Genes (224): PI16, KLF17, C6orf15, GABRP, PRSS56, NTRK2, RTL1, CTSE, GPR50, TRIML2, OR9K2, SSTR5, SPINK4, OGN, KLK14, DPYSL5, MN1, HSD3B1, ALB, OR56A3, CYP1A1, PENK, OR52E8, ANGPTL7, KLK7, FGF10, TGM1, DSCAM, KRT6C, F9, PHOX2B, AMBN, SPRR1B, SPSB4, KRTAP1-3, KRTAP19-1, ADIPOQ, CHRDL1, IL36G, SPRR2F, KRTAP3-3, BTBD16, NCAM1, KRT84, SLITRK3, CNN1, SPRR2E, KERA, MYH11, CRTAC1, SYNM, KANK4, SERPINA7, APOH, KLK6, ITLN1, GABRB2, KLK12, CHRM2, ABCA4, CNTN1, BEST3, SERPINB12, SLURP2, NEUROD4, FGF5, MMP3, HAVCR1, SYNPO2, HSPB3, PNLIPRP3, CYP2A13, TMPRSS11D, SST, CCDC198, HSPB6, DES, PVALB, SLC5A1, PRR9, APOC3, IL36A, SERTM2, CCDC190, SOSTDC1, KCNA6, PGLYRP4, KRTAP3-1, DSC1, KLK5, LMO1, KRTAP5-10, SPRR2G, KRTAP13-2, AKR1B15, MRGPRX3, INSM1, SNAP25, TMPRSS11B, MT4, BAAT, ALDH3A1, RBFOX3, LCN15, LHX3, KRT28, LCE2C, ACTC1, LRTM1, SPRR2A, NEFL, SPINK1, SPRR2B, KRTDAP, LCE3E, ECRG4, TTR, SLC7A11, CT45A1, MAP2, TCEAL2, LCE2A, SGCG, FLNC, S100A7, TMEM275, HAND1, NTNG1, ACTG2, LCE1E, ANXA10, GP2, SOST, LRRC38, WIF1, SPRR2D, KLK10, CRNN, REG4, ATP1A2, IHH, LCE3D, TRIML1, NEUROD1, LIN28A, CLDN17, SYT4, LGALS7, PTPRN, APOA2, GALNT17, KCNA1, IL38, KRT1, PCP4, CHRND, IL36RN, TREML4, LORICRIN, CIDEC, C11orf87, FGF20, CYP1A2, SLC17A1, PHGR1, TDRD1, DGKK, DLK1, SPANXC, CES1, CFHR2, CMA1, CHGB, TMPRSS11F, MUC17, FOXC2, KNG1, PI3, KLK8, KLHL4, CHGA, KRT35, UGT2B15, WFDC12, HMGA2, AKR1B10, ADH7, CYP4F2, KLK13, MAGEB1, SFTPA1, COL2A1, ATOH1, CYP2C9, FLG2, DCX, AADACL2, CDH2, KRTAP5-11, TAGLN3, GHRH, SLC2A2, CASQ2, SPRR5, SOX14, RPTN, H3Y1, ASB5, AMTN, HPSE2, ASCL1, DIPK1C, HEPHL1, ITIH2, KRT79, C1QTNF8, APCDD1L, DGKB, RXFP2, CCNA1, FGF19, SLC47A2, TINAG, KRT31
